Paper: PMC11718842
Gene lists read by software from the paper's tables and supplementary files (Rummagene). Names were converted to human gene symbols, whatever the organism studied; row order is not kept.

Column: cancers-17-00035.nxml-Table_2-Target
Genes (6): DLL3 EGFR FAP MSLN MUC1 ROR1
